Paper: PMC7990155
Source: Rummagene, which extracts columns of genes from supplementary tables. Genes are given as human symbols even where the study used another organism, and not in the table's order.

Column: JBM4-5-e10451-s001.docx-0-Unnamed_0
Caption: Synthesis Kit (Bio‐Rad Laboratories, Hercules, CA, USA). Primer sequences are listed in Supplementary Table **S1**  Supplementary Table S1. Primers for RT‐qPCR  Click here for additional data file
Genes (5): HPRT1 SEC24D SEC23A YWHAZ SERPINH1
